Paper: PMC8285540
Gene lists read by software from the paper's tables and supplementary files (Rummagene). Names were converted to human gene symbols, whatever the organism studied; row order is not kept.

Column: 42003_2021_2391_MOESM8_ESM.xls-Fig_4a-Unnamed_1
Caption: Supplementary Data 5
Genes (10): ATF2, AURKA, HDAC11, KAT5, KDM4A, PAK1, RNF20, UBE2A, USP21, USP22

Column: 42003_2021_2391_MOESM6_ESM.xls-overlapping2Venn_FamilialAall_C-Gene_Symbol
Caption: Our results showed a prominent induction of CHOP protein in mutant FBXO**3**  Supplementary Data 3
Genes (108): ABRAXAS1, AFF1, ALDH18A1, ARL14EP, ARL6IP5, ARMH3, BDNF, BTF3L4, CAMK2D, CAV1, CCP110, CD74, CILK1, CLCN3, CNOT1, CXADR, CYB5R1, DDR2, DGKH, DNAJA3, DPF2, DUT, EDEM3, EIF2S2, EIF4G2, EIF5, EPRS1, EPS8, FADS3, FLNC, GHITM, GNG5, GOLIM4, GPAT3, GPX4, HFE, HSPA5, HTRA1, IARS1, ID1, INSR, ITGB5, JAK2, KDM6B, LARS1, LEPROTL1, LMBRD1, LSM14A, MAP3K20, MBD4, ME1, MECOM, MORC3, NAAA, NARS1, NDFIP2, NFU1, NGF, NIBAN1, PAFAH1B2, PALMD, PAX8, PEDS1, PNRC2, POP5, PPP1R15B, PSMC2, PTPN2, PTPN21, RALGAPB, RBM39, RELN, RPL13A, RPL7, RSBN1, SAMD4A, SLC41A3, SNRK, SNX33, SQSTM1, SRSF1, TACC2, TBPL1, TMEM11, TMEM60, TNKS, TSPYL4, UBA6, UBE2G2, UBE2L3, UBE2W, UBR2, UQCRQ, URI1, USP6NL, VLDLR, WARS2, WLS, XPOT, YLPM1, YPEL5, YWHAG, YWHAZ, ZBTB38, ZC3HAV1, ZFC3H1, ZNF184, ZNHIT3

Column: 42003_2021_2391_MOESM6_ESM.xls-overlapping2Venn_FamilialAall_C-IPA_Symbol
Caption: Our results showed a prominent induction of CHOP protein in mutant FBXO**3**  Supplementary Data 3
Genes (110): ABRAXAS1, ACOT2, AFF1, ALDH18A1, ARL14EP, ARL6IP5, ARMH3, BDNF, BTF3L4, CAMK2D, CAV1, CCP110, CD74, CILK1, CLCN3, CLUH, CNOT1, CXADR, CYB5R1, DDR2, DGKH, DNAJA3, DPF2, DUT, EDEM3, EIF2S2, EIF4G2, EIF5, EPRS1, EPS8, FADS3, FLNC, GHITM, GNG5, GOLIM4, GPAT3, GPX4, HFE, HSPA5, HTRA1, IARS1, ID1, INSR, ITGB5, JAK2, KDM6B, LARS1, LEPROTL1, LMBRD1, LSM14A, MAP3K20, MBD4, ME1, MECOM, MORC3, NAAA, NARS1, NDFIP2, NFU1, NGF, NIBAN1, PAFAH1B2, PALMD, PAX8, PEDS1, PNRC2, POP5, PPP1R15B, PSMC2, PTPN2, PTPN21, RALGAPB, RBM39, RELN, RPL13A, RPL7, RSBN1, SAMD4A, SLC41A3, SNRK, SNX33, SQSTM1, SRSF1, TACC2, TBPL1, TMEM11, TMEM60, TNKS, TSPYL4, UBA6, UBE2G2, UBE2L3, UBE2W, UBR2, UQCRQ, URI1, USP6NL, VLDLR, WARS2, WLS, XPOT, YLPM1, YPEL5, YWHAG, YWHAZ, ZBTB38, ZC3HAV1, ZFC3H1, ZNF184, ZNHIT3
